Gene lists read by software from the paper's tables and supplementary files (Rummagene). Names were converted to human gene symbols, whatever the organism studied; row order is not kept.

Genes (375): SPRR2A SLC12A8 DUSP7 RACGAP1 ZFHX4 SBSN MFAP2 SLC16A1 RUMY4 ZWINT SLCO2A1 TNFRSF18 DKK3 GABRG1 CHP2 CPNE8 MTAP SERPINB4 RUMY1 MN1 SLC9D1 SAGE1 MFAP5 GBA3 APCDD1L CAMK2A MOXD1 PLSCR4 MT1E HPSE SERPINB11 HMCN1 PLK1 AKNAD1 DUOXA1 NMU KRT3 MAGEA11 L3HYPDH MCAM EYA1 MRC2 MMP3 GAS1 HENMT1 CCNA2 CYYR1 SKIDA1 SLC35F3 CTHRC1 PALD1 PAPLN CISD1 GRAMD1B FNDC10 COL1A2 PI3 MAGEA2 NCAPG ROR1 MAGEA2B PKP1 ADRA1B DIAPH3 ECM1 NQO2 KRT6C ST6GALNAC5 MAMDC2 HECW2 MYO7B CYB5R1 OLFML3 CCDC8 WNT5B CSAG3 TIMP4 PRKAR2B GABRQ CNTNAP2 CSAG2 TRIML2 KRT1 TENM3 FTHL17 RBP1 SPRR1B KRT6A NUF2 SPARC ARHGAP22 CDKN2A OLFML2A TRIM58 RBM24 DEPDC1 RYR2 EVC2 ARL10 FSTL1 ACP5 ARHGEF4 CAVIN2 EDNRB CDCA5 FLG PPP2R2C STOM RPP25 S100A7 VWA2 FGF2 GPR37 LSMEM2 CSAG1 DSC2 ANK1 CFAP91 FBLN2 SMC4 EDIL3 AREG SERPINB3 KRT6B AADACL3 LYPD5 NME3 MCM10 FLRT2 TPPP3 CDH19 GDPD2 DPYD RDH12 MAGEA10 IFITM1 SGIP1 AFAP1L2 RYR1 TSPAN4 P2RX7 CT45A5 MAGEA3 CLMP UBE2E2 CMKLR2 RFC4 DUSP9 FHL1 KLHL4 SPRR2E TNC GIPC2 PGBD5 KHDC1 MYBL2 ERVMER34-1 KLK5 FBN2 NPTX1 HS3ST3B1 CDC45 TEAD2 RAB31 CAVIN3 FANCG CFAP43 ALDH1L2 CEP19 NT5DC2 FGFBP1 ITGA1 TNFSF18 ANLN EREG HTRA3 OSBPL10 ECM2 ANP32E ABCB6 NRSN2 COPZ2 TNNI2 KRT14 ALOXE3 ARSJ IGF2BP3 PLTP HYAL1 IL24 SERPINB13 USP13 SPRR3 KIF14 ELAVL2 PNMA5 LOXL4 SLC29A1 OXTR LRFN4 SECTM1 RAMP1 CRYAB RRM1 OXCT1 IMPA2 GAGE12I CES4A SCARA5 DSG1 LARGE2 CDC25B COL9A3 RGS4 S100A8 SH2D5 KCTD12 LGSN PAGE5 TGM1 SYT8 ARTN ATP1B3 CYP1B1 ABCG2 NPR3 BST1 RRAD SMC1B PRTFDC1 PRSS21 ARHGAP18 FUOM CAMK4 SHOC1 PRRX2 HLA-G LRP12 IGFBP7 CDKN2B WNT16 STC1 CTAG1B P2RY6 NUDT11 RYR3 SYTL3 NNMT SPRR2D PHETA2 NFATC4 HTR1D PAGE2 CKMT1B CALML3 TMPRSS11E KLK7 PKIB TP53TG3D PID1 NEURL1 SLIT2 H2AC11 KHDC1L SLC30A8 TRPS1 CT45A6 FBXO2 ISL1 HTRA1 TNNT3 ANO1 MAGEA4 KCNJ2 MUC1 DSCAM MT1M GRAMD2A S100A7A C10orf67 HTR7 E2F2 TMC5 UNC5A PDZD2 TYMP TENT5A SACK1D HEPHL1 ASCL2 GALNT13 CRIP1 MAGEA6 S100A4 HES5 MELTF DSC3 FADS2 IFITM2 CA2 POLR3G PLAC9 FCHO1 SMC2 CD14 CERS4 SHCBP1 CIP2A MAGEA1 APLN GPSM2 CCDC18 CALB1 LRRCC1 SLC22A4 IRX2 SLC6A15 TRPC4 SYT12 OR8G5 GAGE1 TLE4 CPLANE2 TM4SF19 HYI EPGN PAGE2B PTPRZ1 RCSD1 PLCXD3 ALDH2 EFHD1 PRDM5 TENT5B PIK3C2G KRTDAP IFITM3 ZNF367 SLC38A5 GOLIM4 MCM2 USP1 DSCC1 PTGS1 LAPTM4B LRIG1 TMEM25 SPIN4 DSG3 SLC43A3 CALB2 PSORS1C1 KRT16 KRT4 LUM TNFRSF11B GAGE2D SMKR1 CDH18 STEAP4 CEP126 KRT5 ARSI NR3C1 CRAT SSX4B SLC16A2 CENPL GNAI1 CD200 FKBP10 NRARP FAM133A LAYN SDR16C5
Column: 13059_2021_2325_MOESM5_ESM.xlsx-Table_S4-DEG_basal_specific-Unnamed_2
Caption: types (RT4 and SW780 vs. SCABER and HT1376) and identified 427 basal-specific (Additional file **5**)  Additional file 5: Table S4. Basal up-regulated genes from differentially expressed genes (DESeq2) analysis

Genes (462): ICA1L CEACAM1 SLAMF7 COL4A1 TTC39A ADAMTS7 GDPD1 CYBA LDOC1 BATF FA2H TMC4 TMPRSS2 APOD SLC14A1 EDN1 SFMBT2 SALL2 LIPE OXGR1 KIF5C CD96 LARGE1 MGST2 RPS6KA6 ANKRD6 TMEM74B C14orf132 FAM171B GPR155 MOCS1 NALF1 BAMBI APLP1 HCAR1 MYOCD SYT9 AKR1C3 ESAM IRAK2 NATD1 ZBTB18 RND1 NSUN7 ASIC3 DPYSL3 PADI1 ALOX5 PDGFRL LRMDA MYT1 TDRP ANKDD1A AOC3 SEMA6A SLC4A4 ANXA10 EVPLL ZNF253 C5orf46 EN2 NUDT14 RIMKLA LRATD1 PPM1H BMX GPR137B ZNF90 HCAR3 OLFM2 PADI3 GUCY1B1 POPDC1 IL4I1 ZNF502 ZNF223 ZNF737 BEND7 RBBP8NL NRG2 CYP4V2 GPC4 MYO3B NIPAL4 MYEF2 GPRC5C ZNF285 OTULINL ATP2C2 CCR1 CCDC120 AP3B2 PIM1 RHOU GMFG EFNB3 TOX3 ZNF345 CXCL17 NYNRIN LMBR1L PAPPA2 PNMA2 P2RX2 QPCT SOX4 GSTM1 IL1RN CAPN13 MCF2L HNF1B GSTM4 CRACR2B GALNT5 INPP5D MB PDZD4 A1BG BMP3 FOXO4 ATP2A3 GGT6 ADCY1 HOXA13 CACNB4 CENPV KATNAL2 SNAI3 MUC20 PTPRQ MSI1 LY75 EMX2 PRDM6 GPX2 BCL2L14 GCNT2 FGD3 ZNF880 MUC3A SPATA18 ARMCX4 SIMC1 FAAH2 REN SPATA20 PLB1 SH3BGRL2 MAML3 SLC7A2 SCNN1G DACH2 BTBD16 ZSCAN2 EPHB6 PCDHB2 NEDD9 DNAI3 ZNF433 ZNF730 RPH3AL ZNF846 SLC16A5 PSG4 CP IGDCC3 GDF7 BDH2 ZNF582 ZNF853 SERPIND1 ADAM23 ZNF429 UGT1A10 CNGA1 EPHX4 LGALS9 KCND1 TBX2 FCGRT NOP53 TMPRSS4 TMOD2 MAPRE3 TMEM150C ADGRF1 TLR4 LRCH2 TNFAIP2 SERPINE1 ADRA2C ST3GAL1 LRRN1 DEPP1 PLA2G2F ARHGAP6 CYP3A4 RBM11 NTN1 WNT5A ADGRG2 ZNF581 DAPK2 SLC45A3 PRKCB HOXD1 TMEM238L IL23A AKR1C2 TXNIP SYTL2 SAT2 PTPRM ZBTB7C SCNN1A ADD2 WASF3 SLC37A1 GUCY1A1 KEL ZNF423 C19orf18 NEURL3 CYP3A5 GPR160 FRMD3 RHBDL2 ZNF570 ZNF341 N4BP2L1 HNMT LIMCH1 SATB1 ZNF331 CADM4 RASSF6 VSIG2 TTYH1 ZNF805 PCSK1N ARFGEF3 IPCEF1 TM4SF18 RBPMS CACFD1 ADA2 LIPC YBEY PGF OVGP1 CDC42EP5 TRIM31 FBLN1 RGL3 AKAP19 CHST10 MERTK RSPH10B2 SLC22A17 GRHL3 GSTM3 EPS8L1 GLIPR2 CTSS APOBEC3G EPHA10 PDE9A NEIL1 TAGLN SPATC1L ATG9B PIK3IP1 GABBR2 TBC1D30 SLC16A10 SH3GL2 JHY DYRK1B RASGRP3 SRD5A2 VPS37D BCAS1 EBF4 JCAD ACTA2 CEACAM5 HOPX UPK2 PPFIBP2 SLC40A1 SDC2 ZFP14 ASPA NICOL1 NKD2 ILDR1 SLC15A1 GPD1L TP53INP1 SYNPO2 KLHDC7A CPQ ZNF813 PIP5K1B SLC27A2 RASSF2 FOXA1 SLC1A7 NEUROD4 TMEM98 KCNQ1 ME3 RBAK-RBAKDN AGR2 TRPV6 GREB1L SOBP FARP1 CTSE ENTREP1 STOX2 OR2I1 MUC2 AADAC ADAM22 RINL CPNE4 SNRPN TSPAN33 SNX31 TNFRSF21 FN3K RGS9 CCN6 CHST2 PHLDB3 SLC25A21 EEPD1 CDKN1A PDLIM3 STAP2 ZNF492 ANO7 GALNT1 FRY ACSL5 LRFN1 PRKD1 RNF122 ZNF552 HS3ST5 LONRF3 NLGN3 CYFIP2 RAB40B CST1 TC2N ZSCAN4 SIRT2 BCAT2 DOCK8 ERP27 CAMK1D ICA1 SCN5A PALM3 SLC26A11 CCNG1 NOVA1 TSPAN2 ZNF816 RAB15 ATP8B4 SNTB1 EEF1A2 ALDH3A1 ZNF100 CTSH DPYSL4 ELF3 ALDH5A1 NID1 MYH14 TMT1A ADAM28 TMEM225B LTB KCNS3 FCGBP MROH2A SAMD5 PRKX DHRS2 L3MBTL4 SBK1 ZNF69 ARHGEF6 ARHGAP44 HSH2D STK32A IDUA HID1 ZNF486 ZNF585B PLIN4 SRCIN1 EFNA2 PPP1R9A HOXD3 FAM171A2 EPDR1 CST4 PLEKHG1 ACSF2 IRAG2 KLHL35 CYP4B1 ZNF493 SLC2A10 IQSEC2 CRACD CACNB3 CASQ1 ZNF790 CEACAM6 DOCK11 PCDHB13 CCDC170 POU3F1 ZBTB46 TRAK1 COL9A2 SLAIN1 DMBX1 MBOAT7 GBP2 ZNF254 USP44 IGFBP4 BEND5 TBX3 BHLHE41 SPTSSB SLIT3 TMEM47 AKR1C1 RHBG RHOB ZNF579 HOXD9 FAM149A PPP1R3C ZNF761 FABP4 IGFBP5 INSR UGT1A4 ISM2 RRAGD PDXK UPK1A CLCA4
Column: 13059_2021_2325_MOESM6_ESM.xlsx-Table_S5-DEG_luminal_specific-Unnamed_2
Caption: that two luminal subtypes (RT4 and SW780) clustered together, while two basal (SCABER and HT137**6**)  Additional file 6: Table S5. Luminal up-regulated genes from differentially expressed genes (DESeq2) analysis

Paper: PMC8048365
